Paper: PMC9272057
Source: Rummagene, which extracts columns of genes from supplementary tables. Genes are given as human symbols even where the study used another organism, and not in the table's order.

Column: Data_Sheet_1.CSV--symbol
Caption: DEGs were obtained, of which 270 genes were upregulated and 254 genes were downregulated (**Supplementary Table 1**)  Click here for additional data file
Genes (490): ABLIM1, ACER3, ADA, ADA2, ADAM9, ADGRE1, ADGRG1, ADGRG3, ADM, AGFG1, AHNAK, AHSP, AIM2, AKAP19, ALPL, ANKRD22, ANKRD34B, ANKRD9, ANXA3, APOL3, AQP3, ARG1, ARHGEF3, ARL4A, ARL4C, ASGR2, ASPH, ATIC, ATM, ATP5MJ, ATP6V1C1, ATP8B2, ATP9A, AUTS2, B3GNT5, BACH2, BATF, BBOF1, BCL11A, BCL11B, BCL2, BCL2A1, BCL6, BIN1, BIRC3, BLNK, BLOC1S1, BMX, BPGM, BPI, BTN3A3, C3AR1, CA1, CA4, CAMP, CARD16, CARD6, CBLB, CBS, CCDC88C, CCL5, CCND2, CCR3, CCR7, CD160, CD163, CD177, CD2, CD24, CD244, CD247, CD27, CD3D, CD3G, CD5, CD55, CD58, CD59, CD74, CD81, CD8A, CD96, CDADC1, CDC25B, CDK5RAP2, CDKN1C, CDKN2C, CEACAM1, CEACAM6, CEACAM8, CHCHD7, CHI3L1, CISD2, CKAP4, CLEC1B, CLEC2B, CLEC4D, CLEC5A, CLIC3, CMTM5, CNIH4, COL17A1, COMMD6, COX7B, COXFA4, CPEB4, CPVL, CR1, CRIP1, CRISP3, CST7, CTSO, CX3CR1, CXXC5, CYB561, CYP1B1, CYSTM1, DAAM2, DACH1, DCUN1D1, DDAH2, DDX18, DDX24, DDX47, DEFA4, DENND11, DENND2D, DHRS13, DHRS3, DHRS9, DNMT1, DOCK10, DPP4, DRAM1, DSC2, DYRK2, DYSF, ECHDC3, ECI2, ELANE, EMB, EOMES, EPHX2, ERLIN1, ESYT1, ESYT2, ETS1, ETS2, EVI2A, EVL, EXOC6, EXOSC4, F5, FAM117B, FAM177A1, FBXL16, FBXO21, FBXO30, FCAR, FCER1A, FCGR1A, FCGR3A, FCMR, FCRL3, FCRL6, FEM1C, FGD4, FGF13, FGFBP2, FHIT, FKBP5, FOLR3, FUT7, FYN, G0S2, GADD45A, GALNT14, GATA3, GBP5, GCLM, GIMAP4, GIMAP5, GIMAP6, GK, GNLY, GOLGA8A, GPR141, GPR160, GPR18, GPR183, GPR84, GRB10, GRINA, GSE1, GYG1, GYPB, GZMB, GZMH, GZMK, GZMM, H2BC5, HBD, HIP1, HK3, HLA-DMA, HLA-DMB, HLA-DOA, HLA-DPA1, HLA-DPB1, HLA-DQA1, HLA-DRA, HLA-DRB1, HMGB2, HP, HPGD, HSH2D, HSPA8, HSPA9, HVCN1, IARS1, IDI1, IER3, IFI27, IFIT1, IFIT1B, IFIT2, IL18R1, IL18RAP, IL1R1, IL1R2, IL23A, IL2RB, IL32, IL4R, IL7R, IMP3, IMPDH2, IRAK3, ISCA1, ITGA2B, ITGA4, ITGB7, ITK, ITM2A, ITPKC, JADE2, JAK2, JMJD6, KCNA3, KCNMA1, KIF1B, KLHL2, KLRB1, KLRD1, KLRF1, KLRG1, KLRK1, KREMEN1, LBH, LCK, LCN2, LDHB, LEF1, LGALS2, LILRA5, LILRA6, LIN7A, LMNB1, LPIN1, LPXN, LRG1, LRRN3, LTF, LY96, LYSMD2, MAF, MAFG, MAGED1, MAP2K6, MBOAT2, MCEMP1, MCTP2, METTL9, MGAM, MKNK1, MMP8, MMP9, MMRN1, MPEG1, MS4A1, MS4A3, MS4A4A, MSL3, MTARC1, MXD3, MYBL1, MYC, MYL9, NAAA, NAIP, NDUFB3, NELL2, NFATC2, NIPAL3, NLRC3, NLRC4, NMT2, NOLC1, NOP56, NPM1, NQO2, NSUN7, NTNG2, NUCLEOLIN, NUDT4, NUP93, OAS3, OLAH, OLFM4, OPLAH, ORM1, ORM2, OSM, OXNAD1, P2RX1, P2RY10, P2RY8, PABPC4, PADI4, PARP1, PASK, PCED1B, PDCD10, PDCD4, PDE4DIP, PDSS1, PEBP1, PECR, PFKFB2, PFKFB3, PGD, PGLYRP1, PGS1, PHTF1, PID1, PIK3IP1, PJA1, PLAAT4, PLB1, PLEK2, PLEKHA1, PLIN5, PLSCR1, POR, PPBP, PPP1R16B, PPP4R2, PRF1, PRKACB, PRKCH, PRKCQ, PRSS23, PSMA6, PSTPIP2, PTGDS, PTGER4, PTPN4, PTPRCAP, PURA, PYHIN1, QSOX1, RAB13, RAB20, RAB32, RABGEF1, RASA3, RASGRP1, RBX1, RETN, RFTN1, RFX5, RGL4, RIT1, RNASE2, RNASE3, RNF125, ROPN1L, RORA, RPS6KA5, RRP1B, RSL24D1, RTL6, RUNX3, S100A12, S100A8, S100P, S1PR5, SAMD3, SAMSN1, SAP30, SAR1B, SBK1, SDHAF3, SERPINB1, SGK1, SH2D2A, SH3GLB1, SH3YL1, SIDT1, SIPA1L2, SIRPG, SKAP1, SLC22A4, SLC26A8, SLC37A3, SLC38A1, SLC49A4, SLFN5, SLPI, SMAD3, SMPDL3A, SOCS3, SORT1, SPN, SPOCK2, SPON2, SRPK1, ST6GAL1, ST6GALNAC3, STAT4, STMN3, STOM, SULF2, SULT1B1, SUN1, TAGAP, TBC1D4, TBC1D8, TBC1D9, TBX21, TCF7, TCL1A, TCN1, TDRD9, TESPA1, TGFBI, TGFBR3, THBS1, THEMIS, TIAM1, TLCD4, TLR5, TMEM120A, TMEM260, TMT1B, TMTC1, TNFAIP2, TNFAIP6, TNFRSF25, TP53I3, TPST1, TRABD2A, TRAF5, TRD, TREML1, TRIB2, TRIM44, TRMT13, TSHZ1, TTC3, TTC39C, TXK, TXNDC17, UBASH3A, UBE2F, UGCG, UPP1, USP11, VNN1, VPS9D1, WDFY3, XK, YOD1, ZAP70, ZDHHC19, ZDHHC3, ZFP36L2, ZMYND11, ZNF438, ZNF573

Column: Data_Sheet_2.CSV--x
Caption: Click here for additional data file
Genes (17): ACER3, ADGRE1, ANKRD34B, BCL2A1, CDADC1, CDKN2C, CLEC5A, CPEB4, DAAM2, ERLIN1, FCGR1A, MAFG, NQO2, PADI4, TDRD9, THBS1, ZDHHC19
